Gene lists read by software from the paper's tables and supplementary files (Rummagene). Names were converted to human gene symbols, whatever the organism studied; row order is not kept.

Genes (14): AKAP9, ANK2, CACNA1C, CALM1, CALM2, CAV3, KCNE2, KCNH2, KCNJ2, KCNJ5, KCNQ1, SCN4B, SCN5A, SNTA1
Column: v1.xml-Table_1-Type

Genes (15): AKAP9, ANK2, CACNA1C, CALM1, CALM2, CAV3, KCNE1, KCNE2, KCNH2, KCNJ2, KCNJ5, KCNQ1, SCN4B, SCN5A, SNTA1
Column: v1.xml-Table_1-Gene_name

Genes (17): ABCC9, CACNA1C, CACNA2D1, GPD1L, KCND2, KCND3, KCNE3, KCNE5, KCNH2, KCNJ8, PKP2, RANGRF, SCN1B, SCN2B, SCN5A, SLMAP, TRPM4
Column: v1.xml-Table_2-Associated_gene

Paper: PMC5606339
